Source: Rummagene, which extracts columns of genes from supplementary tables. Genes are given as human symbols even where the study used another organism, and not in the table's order.

Genes (11): CD163 FGF2 VEGFA GAPDH IL6 IL13 IL4 MRC1 CD86 IL10 FGF1
Column: media-1.docx-0-β-actin
Caption: (A46109; Thermo Scientific, Waltham, MA, USA). Primer sequences used for qPCR are listed in **Supplemental Table 1**

Paper: PMC10055496
